Gene lists read by software from the paper's tables and supplementary files (Rummagene). Names were converted to human gene symbols, whatever the organism studied; row order is not kept.

Genes (15): PER2, CRY2, CSNK1E, PER1, RORA, TIMELESS, NPAS2, CLOCK, NR1D1, CRY1, BMAL2, CSNK1D, DBP, PER3, BMAL1
Column: ijms-26-01895.nxml-Table_1-Unnamed_1

Paper: PMC11900197
